Gene lists read by software from the paper's tables and supplementary files (Rummagene). Names were converted to human gene symbols, whatever the organism studied; row order is not kept.

Genes (6): ALDH1A1, ALDH1A3, CYP26A1, CYP26B1, RDH10, ALDH1A2
Column: jad-73-jad190931.nxml--Primary_Antibody
Caption: Western blot antibodies used are shown in **Table 2**  List of antibodies used in western blottingCYP26A1CYP26B1RALDH1RALDH2RALDH3RARα (C-20)RARβRARγ (C-19)RDH10STRA6 (Q-14)

Paper: PMC7081102
